Gene lists read by software from the paper's tables and supplementary files (Rummagene). Names were converted to human gene symbols, whatever the organism studied; row order is not kept.

Genes (22): ALKBH3, ALKBH5, CBLL1, FMR1, FTO, HNRNPA2B1, HNRNPC, METTL14, METTL16, METTL3, METTL5, RBMX, TRMT112, VIRMA, WTAP, YTHDC1, YTHDC2, YTHDF1, YTHDF2, YTHDF3, ZC3H13, ZCCHC4
Column: diagnostics-12-02996.nxml--Enzyme
Caption: lifespan. The interaction between ncRNA and their m6A regulators in oncogenesis is summarized in **Table 2**  The relationship between ncRNA and m6A regulators in oncogenesisMETTL3METTL14FTOALKBH5RALY(HNRNPCL2)HNRNPA2B1METTL3/METTL14WTAPIGF2BP1IGF2BP2YTHDC1YTHDF2

Genes (10): ALKBH5, FTO, HNRNPA2B1, IGF2BP1, IGF2BP2, METTL14, METTL3, WTAP, YTHDC1, YTHDF2
Column: diagnostics-12-02996.nxml--Regulator_Name

Paper: PMC9776883
